Source: Rummagene, which extracts columns of genes from supplementary tables. Genes are given as human symbols even where the study used another organism, and not in the table's order.

Genes (7): IDH1, IDH2, LPL, TET1, TET2, TET3, ZAP70
Column: 13148_2016_298_MOESM1_ESM.docx-0-Symbol

Paper: PMC5141649
